Paper: PMC7929956
Source: Rummagene, which extracts columns of genes from supplementary tables. Genes are given as human symbols even where the study used another organism, and not in the table's order.

Column: 11657_2021_Article_879.nxml--Genetic_defect
Caption: 25-hydroxyvitamin D (25OHD) in vitamin D–dependent rickets type IB (VDDRIB) or failure to synthesize **1**  Laboratory characteristics of inherited and acquired causes of calcipenic and phosphopenic rickets and osteomalaciaCYP27B1CYP2R1VDRHNRNPCCYP3A4PHEXFGF23DMP1ENPP1FAM20CRASFGFR1SLC34A3SLC34A1Various mutations
Genes (13): PHEX, CYP2R1, DMP1, FGFR1, SLC34A1, SLC34A3, FAM20C, VDR, CYP27B1, HNRNPC, ENPP1, FGF23, CYP3A4
